Source: Rummagene, which extracts columns of genes from supplementary tables. Genes are given as human symbols even where the study used another organism, and not in the table's order.

Genes (19): ACTN1, ATP2B4, CABIN1, CALD1, CDH11, CEMIP, COL11A1, COL6A3, FIP1L1, FN1, ITGB4, LRP8, MAP3K20, MUC4, PLAU, PSD, PTK7, TPM1, VCL
Column: 1471-2105-10-S1-S18.nxml--Gene_Symbol
Caption: 20 of 57 genes are validated by RT-PCR or supported by literatures (see Table **3**)  List of identified alternatively spliced genes by REMAS validated by RT-PCR or supported by the literatureCOL11A1FIP1L1COL6A3KIAA1199ZAKTENS3PTK7ACTN1LRP8VCLFN1CABIN1MUC4TPM1ITGB4CALD1ATP2B4PSDCDH11PLAU

Paper: PMC2648792
